Source: Rummagene, which extracts columns of genes from supplementary tables. Genes are given as human symbols even where the study used another organism, and not in the table's order.

Genes (10): HACD4, PSAT1, HIBADH, HK1, HGSNAT, UGP2, PPT1, CRLS1, G6PC3, AK4
Column: v1.xml-Table_2-Gene

Genes (160): TFPI, JDP2, EEPD1, AMN1, IBTK, H2AC6, EXOC4, WDR36, HLF, SYCE2, GDF10, AIG1, LRRC8C, EML1, JPH1, P2RY10, KLHL29, ITGA1, RFX7, KIAA1586, HIBADH, KREMEN1, FBXL4, TRAPPC12, TPST1, RNF130, RCBTB2, PLEKHG1, STS, VPS8, GZMH, RNF103, CEP70, CRLS1, SIPA1L2, DOCK9, ASCC3, ZMYM2, PSAT1, YES1, LRP5, DLG1, GRM8, AK4, ZNF280C, ATF7IP, ATP6V0E2, IQGAP2, CD82, CRIM1, NAP1L5, STK26, DISP3, POLK, NRCAM, HCLS1, TENM1, EFHC2, NCALD, CCM2, CASP8, IRF5, KANK1, HEMGN, SLC35D1, LRRC28, ANKDD1B, EMB, PRKAB1, DCP2, ARID5B, MED13, DGKE, FRYL, ZNF25, KCNAB2, VOPP1, STXBP5, ARHGEF3, OPA1, TCERG1, TUBA1A, SPSB4, SDC4, SPIN4, PLEKHB1, ETV6, HECTD1, FER, EEFSEC, SCN3A, RUFY3, TUSC3, PLAC8, ZEB1, DDX60L, KCNMA1, ITPR2, UNC5A, VAV3, CHD7, LRRK1, GREB1, KDM2A, ZNF107, TM7SF3, TTYH2, PLEKHA5, HGSNAT, UTRN, PPP1R1C, CSRP2, MTFR1, WASL, SMIM20, KIF21A, HACD4, SNX9, DNHD1, EPSTI1, MAML2, FRA10AC1, DNAL4, ALDH1A2, CDK6, KIAA1217, ADAMTS19, FAM13B, SRSF8, TMEM156, PPT1, TMEM154, EPHA3, COQ8A, HERPUD2, FYN, PEAK1, CACNA1H, TRAM2, RORB, UGP2, CAMK4, TRIM66, PAG1, MTDH, PRKAR1B, SESN3, ZNF44, DAB2, TBC1D16, GLI3, GAS2, G6PC3, CDH4, MAGEF1, TRIT1, HK1, BMP2K, KPNA3, ARHGAP19
Column: 12935_2026_4433_MOESM13_ESM.xlsx-Sheet1-Name; 12935_2026_4433_MOESM13_ESM.xlsx-Sheet1-Ensembl_ID

Paper: PMC13711947
